Paper: PMC3102025
Source: Rummagene, which extracts columns of genes from supplementary tables. Genes are given as human symbols even where the study used another organism, and not in the table's order.

Column: mv-v17-1182.nxml--Gene_name
Caption: exchangers/pumps involved in the maintenance of Ca2+ homeostasis in GLC compared with NLC cells (**Table 1**)  Analysis of altered expression of Ca2+ transport system genes in NLC and GLC cellsPMCA1PMCA2PMCA3PMCA4NCX1NCX2NCX3SERCA1SERCA2SERCA3
Genes (10): ATP2A1 ATP2A2 ATP2A3 ATP2B1 ATP2B2 ATP2B3 ATP2B4 SLC8A1 SLC8A2 SLC8A3
